Gene lists read by software from the paper's tables and supplementary files (Rummagene). Names were converted to human gene symbols, whatever the organism studied; row order is not kept.

Genes (5): AQP5, E2F1, HIC1, HOXB9, MST1R
Column: fgene-11-582274.nxml--mRNA
Caption: Information on five prognostic ERGs significantly related to DFS in patients with EC, which were used to constructed the final prediction modelHIC1MST1RAQP5HOXB9E2F1

Genes (1011): ABCB1, ABCC3, ABCG2, ACKR4, ACTA2, ACTG2, ACTL6A, ACTN4, ACVR1, ADAM10, ADAM12, ADAM17, ADIPOQ, ADM, AFAP1L2, AGER, AGO2, AGR2, AGTR1, AHR, AJAP1, AJUBA, AKT1, AKT2, AKTIP, ALAD, ALDH1A1, ALDOB, ALK, ALX4, AMHR2, ANG, ANGPTL4, ANPEP, ANXA1, ANXA2, ANXA5, APBB1, AQP3, AQP5, AQP9, AR, ARHGEF12, ARHGEF2, ARMC8, ARRB1, ART1, ASCL1, ASCL2, ATM, ATP5MK, ATXN1, AURKA, AXIN1, AXIN2, AXL, BAG3, BATF2, BBC3, BCL2, BCL2L1, BCL6, BDNF, BHLHE40, BIRC2, BIRC5, BMI1, BMP2, BMP4, BMP6, BMP7, BOP1, BRAF, BRCA1, BRD4, BRD7, BRF2, BRMS1, BSG, BTBD7, BTRC, C5AR1, CA9, CAMK1D, CAPNS1, CAPZA1, CARD10, CAV1, CAVIN1, CBLB, CBR1, CBY1, CCL18, CCL19, CCL2, CCL20, CCL21, CCL22, CCL25, CCL3, CCL5, CCN1, CCN2, CCN5, CCN6, CCNA2, CCND1, CCND2, CCNDBP1, CCNG2, CCR2, CCR5, CCR6, CCR7, CCR9, CD14, CD151, CD24, CD274, CD36, CD44, CD63, CD82, CDC42, CDH1, CDH11, CDH13, CDH2, CDH5, CDK14, CDK3, CDK5, CDKL2, CDKN1A, CDKN1B, CDKN2A, CDX2, CEACAM1, CEACAM5, CEACAM6, CEBPA, CEBPB, CEMIP, CEP164, CERS6, CFTR, CIP2A, CIRBP, CKS2, CLDN1, CLDN4, CLDN7, CLK2, CLU, CMTM8, CNTN1, COL8A1, COL8A2, CPEB1, CREB1, CREBBP, CRIM1, CRIPTO, CRK, CRKL, CRMP1, CRP, CRYAB, CSF2, CSK, CSNK2B, CSPG4, CTBP1, CTHRC1, CTNNB1, CTNNBIP1, CTNND1, CTSL, CTSZ, CUL3, CUL4A, CUX1, CX3CL1, CXCL12, CXCL13, CXCL14, CXCL16, CXCL5, CXCL8, CXCL9, CXCR2, CXCR4, CYB5R1, CYP1B1, CYP3A5, CYP4Z1, CYP7B1, DAB2, DAB2IP, DAPK1, DCLK1, DDR1, DDR2, DDX5, DICER1, DKK1, DKK3, DLX2, DLX4, DNAJB6, DNMT1, DNMT3B, DVL2, DYRK2, E2F1, ECT2, EDN1, EDNRA, EED, EEF1D, EFEMP1, EFNB2, EGF, EGFL7, EGFR, EGLN3, EGR1, EHD1, EHD2, EHMT2, EIF2AK3, EIF2S1, EIF3I, EIF4E, EIF4G1, EIF5A, EIF5A2, ELAVL1, ELF5, ELK1, ELK3, ELL3, ELSPBP1, EML4, EMP3, ENG, ENO1, EP300, EPAS1, EPB41L3, EPB41L5, EPCAM, EPHA2, EPHA4, EPHA8, EPHB2, EPHB3, EPO, EPS8, ERBB2, ERBIN, ERF, ERG, ERN1, ERRFI1, ESR1, ESR2, ESRP1, ESRP2, ESRRA, ESRRB, ETS1, ETS2, ETV1, ETV4, EXOC4, EXOC7, EZH2, EZR, F11R, F2, F2R, F2RL2, F3, FAM3C, FAS, FASN, FBLN1, FBLN5, FBP1, FBXO11, FBXO45, FBXW7, FCN2, FERMT1, FERMT2, FGF1, FGF19, FGF2, FGF9, FGFR1, FGFR2, FHL1, FHL2, FHOD1, FKBP5, FLNA, FLOT2, FLT1, FMR1, FN1, FOSL1, FOXA1, FOXA2, FOXC1, FOXC2, FOXJ2, FOXK2, FOXM1, FOXN1, FOXN3, FOXO1, FOXO3, FOXO4, FOXP2, FOXQ1, FOXR2, FRAT1, FSCN1, FSCN2, FSHR, FST, FSTL1, FURIN, FUT4, FZD2, FZD7, G3BP1, GAB2, GAPDH, GATA1, GATA3, GATA6, GDF15, GEMIN2, GH1, GIPC2, GJB1, GJB2, GKN2, GLI1, GLI2, GLIPR2, GLO1, GLRX, GLS, GLS2, GMNN, GNA13, GOLGA2, GOLM1, GOLPH3, GPC3, GPI, GPR32, GREM1, GRHL2, GRIN1, GRN, GSK3A, GSK3B, GSN, H2AX, H2AZ1, HAND1, HAS2, HAVCR2, HBEGF, HDAC1, HDAC2, HDAC3, HDAC4, HDAC5, HDAC6, HDAC8, HDAC9, HDGF, HES1, HGF, HIC1, HIF1A, HINT2, HIP1, HIPK2, HK2, HMGA2, HMGB1, HMGB3, HMOX1, HNF4A, HNRNPAB, HOOK1, HOXA10, HOXA13, HOXA9, HOXB13, HOXB7, HOXB9, HOXD9, HPGD, HPSE, HRAS, HRG, HS3ST3B1, HS6ST2, HSF1, HSP90AA1, HSPA4, HSPA5, HSPB1, HSPB2, HTN1, ID1, ID2, IDH1, IDH2, IFT88, IGF1, IGF1R, IGFBP3, IGFBP7, IGSF8, IKBKG, IL11, IL17A, IL17RD, IL18, IL1B, IL22, IL23A, IL27, IL4, IL6, IL6R, ILK, IMP3, ING4, INPP4B, IRF6, IRF8, IRGM, IRS1, IRS2, ISG15, ITCH, ITGA2, ITGA3, ITGA5, ITGA6, ITGB1, ITGB3, ITGB4, ITGB6, JAG1, JAG2, JAK2, JAK3, JARID2, JUN, JUNB, KAT2B, KAT8, KCNH1, KCNN4, KDM1A, KDM3A, KDM4B, KDM5A, KDM5B, KDM6A, KDM6B, KDR, KHDRBS1, KIF5B, KIT, KL, KLF17, KLF4, KLF5, KLF6, KLF8, KLK6, KMT5A, KRAS, KRT17, KRT18, KRT19, KRT7, KRT8, L1CAM, LAMA1, LAMA5, LAMC2, LASP1, LATS1, LCN2, LEF1, LEFTY1, LEP, LETMD1, LGALS1, LGALS3, LGALS9, LGR4, LGR5, LHX2, LIF, LIMA1, LIMS1, LIN28A, LMNA, LMNB1, LOX, LOXL2, LOXL3, LRG1, LRIG1, LRP6, LRRFIP1, LTBP1, LYN, LYPD3, MACC1, MAD2L2, MAGEC2, MAGED1, MAP2K1, MAP3K3, MAP3K4, MAP3K7, MAP4K4, MAPK1, MAPK14, MAPK3, MAPK7, MAPK8, MARVELD1, MARVELD3, MBD3, MCAM, MCL1, MCRIP1, MDK, MDM2, MDM4, MED28, MEF2D, MET, MGAT3, MGLL, MICA, MICAL2, MICALL2, MITF, MLLT3, MMD, MMP1, MMP11, MMP13, MMP14, MMP19, MMP2, MMP3, MMP7, MMP8, MMP9, MRC2, MRTFA, MRTFB, MSI2, MSLN, MSN, MST1R, MSX2, MTA1, MTA3, MTDH, MTHFD2, MTOR, MTUS1, MUC1, MUC16, MUC2, MUC4, MYB, MYBL2, MYC, MYCN, MYD88, MYL2, MZF1, NAMPT, NANOG, NANOGP8, NANOS3, NCOA3, NCSTN, NDRG1, NDRG2, NEDD4L, NES, NEUROG3, NF1, NFIC, NFIL3, NFKB1, NFKBIA, NHERF1, NKX3-2, NKX6-1, NLRP3, NME1, NMI, NODAL, NOG, NOTCH1, NOTCH2, NOTCH3, NOTCH4, NOX1, NPPA, NR1H3, NR1I2, NR2C2, NR2F2, NR4A1, NR5A2, NREP, NRP1, NRP2, NTN1, NTN4, NTRK2, NTRK3, NUAK1, NUBPL, NUCB2, NUCLEOLIN, NUMB, OCLN, OLA1, ONECUT2, OPRM1, OSM, OVOL2, P2RY2, PADI4, PAG1, PAK1, PAK4, PAK5, PAQR3, PARD3, PARD6A, PARP1, PAWR, PAX2, PBX3, PBXIP1, PCBP1, PCDH9, PCGF2, PCMT1, PCSK1, PDCD1, PDCD4, PDCD6IP, PDE4A, PDGFB, PDGFD, PDGFRB, PDPN, PEAK1, PEBP1, PEBP4, PEG10, PFN2, PGF, PGRMC1, PHLDA1, PHLDA2, PIK3CA, PIK3R1, PIK3R3, PIM2, PIN1, PITPNM1, PITPNM3, PKD1, PKP3, PLA2G4A, PLAC8, PLAGL2, PLAUR, PLS3, PLXND1, POGLUT1, POMC, POPDC1, POSTN, POU5F1, PPARG, PPARGC1A, PPM1D, PPP1R8, PRDX1, PRKAA1, PRKAA2, PRKCA, PRKCE, PRKCI, PRKCQ, PRMT1, PROKR1, PROM1, PROP1, PROX1, PRRX1, PRRX2, PRSS8, PRUNE1, PSME3, PSTPIP1, PTEN, PTGS2, PTHLH, PTK2, PTN, PTP4A2, PTP4A3, PTPA, PTPN11, PTPN14, PTPN6, PTPRZ1, PTX3, QKI, RAB22A, RAB43, RAC1, RACK1, RAF1, RASA1, RASAL2, RASSF1, RB1, RBFOX3, RBM8A, RBP2, RDX, RELA, REPIN1, RGCC, RGS3, RHOA, RHOB, RHOC, RHOG, RNF111, RNF8, RNH1, ROCK1, ROCK2, ROR1, ROR2, RORC, ROS1, RPL22L1, RPS6KB1, RUNX1, RUNX2, RUNX3, S100A2, S100A4, S100A6, S100A8, S100A9, S100P, SALL1, SALL4, SATB1, SATB2, SCEL, SCIN, SCRIB, SCUBE2, SCUBE3, SDC1, SDC2, SEMA3E, SEMA4A, SEMA4C, SEMA7A, SENP1, SENP2, SERPINB4, SERPINE1, SERPINF1, SERPINI1, SETD7, SETDB1, SFRP2, SFTPC, SHC1, SHH, SIAH1, SIAH2, SIM2, SIN3A, SIRT1, SIRT3, SIX1, SKI, SKIL, SKP1, SKP2, SLC2A1, SLC30A7, SLC39A6, SLIT3, SMAD2, SMAD3, SMAD4, SMAD7, SMAD9, SMC1A, SMC3, SMURF2, SNAI1, SNAI2, SNW1, SOCS3, SOD2, SON, SOX17, SOX2, SOX3, SOX4, SOX5, SOX9, SP1, SPARC, SPDEF, SPHK1, SPOCK1, SPOP, SPP1, SPRR2A, SPRY1, SPRY2, SPZ1, SQSTM1, SRC, SREBF1, SRF, SRI, ST14, ST6GAL1, ST8SIA1, STAT1, STAT3, STAT5A, STAT5B, STC2, STIM1, STIM2, STK11, STK26, STK33, SUFU, SUZ12, TAB1, TACC3, TBK1, TBL1XR1, TBX2, TBX20, TBX3, TBXT, TCF21, TCF3, TCF4, TCF7, TEAD1, TEAD2, TERT, TET1, TET3, TFCP2, TFDP3, TGFA, TGFB1, TGFB1I1, TGFB2, TGFB3, TGFBR1, TGFBR2, TGFBR3, TGM2, THBD, TIAM1, TIMELESS, TIMP1, TIMP2, TIMP3, TIPE2, TJP1, TLE1, TLE4, TLN1, TLR4, TM4SF5, TMPRSS4, TNC, TNF, TNFRSF11A, TNFSF10, TNFSF11, TNFSF12, TNFSF15, TNS1, TNXB, TP53, TP53BP1, TP53BP2, TP53INP1, TP63, TP73, TPBG, TRAP1, TRIM11, TRIM16, TRIM28, TRIM33, TRIM37, TRIM62, TRPC5, TRPM8, TRPS1, TSC1, TSC2, TUFM, TUFT1, TUG1, TWIST1, TWIST2, TXN, TXN2, TXNIP, TYMS, TYRO3, UBE3C, UBR5, UCHL3, UCP2, UHRF1, UHRF2, UIMC1, USP22, USP9X, VANGL1, VASH2, VCAN, VCP, VDR, VEGFA, VGLL4, VHL, VIM, VSIG4, VSNL1, VTN, VWCE, WASF3, WNT1, WNT11, WNT3A, WNT5A, WNT5B, WNT6, WT1, WWOX, WWTR1, XBP1, XRN2, YAP1, YBX1, YPEL3, YWHAG, YWHAZ, YY1, ZBTB33, ZEB1, ZEB2, ZFP36, ZFYVE9, ZMYND8, ZNF143, ZNF217, ZNF746, ZYX
Column: Table_1.XLSX-Sheet1-gene
Caption: We downloaded the ERG list from the EMT gene database1 (**Supplementary Table 1**)  The ERG list from the epithelial–mesenchymal transition gene database  Click here for additional data file

Paper: PMC7738567
